Paper: PMC4118659
Source: Rummagene, which extracts columns of genes from supplementary tables. Genes are given as human symbols even where the study used another organism, and not in the table's order.

Column: 1476-9255-11-20.nxml--Antigen_specificity; 1476-9255-11-20.nxml--Genes
Caption: Real time-PCR analysis revealed that human IPE and RPE expressed mRNA for TLR2, −3, −**4**  Fold changes in TLR2, −3, −4 and −6 mRNA expression in IPE, RPE, ARPE-19 and THP-1 cellsGenesTLR2TLR3TLR4TLR6
Genes (11): GAPDH, TLR1, TLR10, TLR2, TLR3, TLR4, TLR5, TLR6, TLR7, TLR8, TLR9
